Source: Rummagene, which extracts columns of genes from supplementary tables. Genes are given as human symbols even where the study used another organism, and not in the table's order.

Genes (17): HDAC6 DNM3 DKK2 SOCS1 BCL2L11 THBS1 TP53INP1 DYRK1A ATG7 NLK PTEN FASN IRF2 TIMP3 AXIN2 ANGPTL8 BBC3
Column: cells-14-01896.nxml-Table_1-Key_Target_Genes

Paper: PMC12691011
